Source: Rummagene, which extracts columns of genes from supplementary tables. Genes are given as human symbols even where the study used another organism, and not in the table's order.

Genes (9): YBX1 CDC25A MCM4 RCC1 CCND1 CDC6 E2F1 CCNE1 XRCC2
Column: 18_2025_5709_MOESM1_ESM.xlsx-Supplement_Table_S1-Unnamed_1

Genes (1896): PDRG1 NCOR2 ZNF74 ZNF185 SHROOM4 ITPKC FLG2 MCM3 DYNC1I1 EEPD1 GAGE1 AP5Z1 PHACTR4 CCND3 TRIM16 CASKIN2 REXO4 SLC67A1 FEM1B CDK5RAP3 CCDC97 WWC2 USP35 MCM4 CNOT8 TCF3 UBE2S TMCO6 KBTBD2 RAB21 SLC9A5 RELT ERF ACACA LLGL1 DFFA LAMB3 URM1 TREX1 RBM38 AMH SLC25A4 FOXP4 GOLGA3 ZBED8L CD70 ASPNAT FAM219A KLHL3 SOX15 ZBTB10 DTNBP1 GLMP BCL7C TRIM58 CTBP1 ASXL1 B9D1 RBM4B ARFGAP2 TEX38 ABCC10 SF3B4 H3C10 GNA13 MAP3K7 RAB3B NDUFAF2 JMY CDKN2D ZNF704 TRMT1 MX2 PHAF1 PCGF1 POMK PRAMEF10 VDAC1 EPG5 STARD10 CTU1 CCIN RRAD SYNM GABBR1 IDH2 SEC14L1 ITGA6 R3HCC1 EHBP1L1 ALDH3A2 ARHGAP29 ID3 GTPBP1 ATAT1 CDKN1A ALG3 NUCKS1 TFCP2L1 TNFRSF10A MRPL51 SDHA ABCA2 FBXW9 SIK1 TRIM14 SFRP1 THOC3 MRPL12 EXD2 POLR2H RHOT1 UBE2I CCNF SRRM3 DHX30 MICAL3 KLC3 FLNC NICOL1 PUM2 IVNS1ABP ABCB6 TICAM1 MRPL24 GALNS EEF1D HFE PIAS4 POLG RAB15 TBX18 NECTIN1 ZBED1 CLDND2 NPIPB11 CTDP1 FBRS C19orf47 DPYSL3 GRIK5 HPS1 PRR15 MYO9B FIBCD1 NRIP1 TPD52L2 NPIPB15 CCDC34 SUGP2 PDE8A ANXA8L1 DOCK3 SEC31B POTEJ H2AC14 PPP1R14C IFNAR1 STX16 ETF1 EIF4ENIF1 TMEM91 USP49 CIT ORC6 WASHC4 MRPL28 FKBP4 PRKCH IPO9 NTN3 SSBP3 ASB18 KCNIP3 ANXA8 EIF4G3 HNRNPAB HMGB2 LRP8 SDHAF3 SRSF2 TUBB6 GSTK1 HEATR3 ANKFY1 TAS1R3 CHID1 MGAT2 DYNC2I2 USP20 HBS1L PLEKHO1 KIAA0232 AKAP8 EGFL7 H2AC17 TSLIG3B ARHGEF1 GMEB2 AGO1 CDIP1 ELP5 ABTB2 TMEM45B PUS1 ORAI2 RHBDL3 GET4 BLOC1S4 METRN RFX1 SHC1 NOL6 SLX9 SAMD5 NPRL3 TRNP1 PLEKHA6 CCAR2 FOXD1 EIF3C NRARP CLK3 FAAP24 ANKS4B EPHX4 TBC1D10A UBA7 ADORA2A SBK1 ZNF532 WDR97 SMG9 TCOF1 ACAD8 PALLD MORN4 NOP16 STAM VPS4A MTA1 MTMR6 KIF5C KBTBD7 RCC2 RNF111 RUVBL2 COL5A1 RPL13 CBFB AMZ1 NFYB GPR162 TBC1D30 FAM117A NOLC1 MAP2K3 FAM156B SLC2A10 SAP130 PPP1R3G SHANK3 TUBG1 KCTD17 PHLDA3 CACYBP POLR2I MCM2 FAM53B SNX29 GMPPB SH2D3A VEGFB CGB7 MIMS1 HAUS5 ACTA1 SACS CARM1 GOLGA6C PSMC2 XPR1 OSBPL2 AGO2 ZNF540 BLTP2 PIDD1 HOXA3 MCM5 ALYREF GPI STBD1 CUX1 SLC26A6 MCMBP SPG7 MAP3K12 NRXN3 ZMYND8 UHMK1 PPP1R26 TRAF2 NDOR1 FAM131C SELENOO STRAP PHF20 SEMA4D LARS2 AFF3 SLC25A6 TMEM184A EGLN3 LAYN HS3ST3B1 TIMM22 SMURF2 PRKRIP1 RAB34 ELK3 MAP4K2 NEMP1 HJURP TSPAN15 PITPNM3 MYBL2 RGS3 L3MBTL2 SBNO2 OXCT2 TPI1 SCAP EPHA2 BMPR2 ADAMTS1 FOSL1 HAGHL PSMG1 TUBGCP3 LAMA3 SMAD6 HIP1 AK2 LMNB2 LMNB1 CCDC88B AHCTF1 UHRF1 ATL3 NCAPD2 MARCHF8 ADAMTSL5 PRELID3B OBSCN WTIP NBPF20 CTIF SCRN1 PHLPP2 SPOP PPP1R3E ADGRB2 PSIP1 CEP250 HMGB3 HECTD3 CDC20 MRPL2 PAQR8 LYPD6B MRPL57 EIF4A3 MYRIP USB1 VOPP1 RNF20 DNAJB5 EPB41 RIMS2 PRPF6 KIF22 HNRNPD ADCY6 PLCB3 DDX49 PASK ACKR3 CMIP PDGFA PIK3C3 MTARC1 MSH5 KEL ERCC1 TIMM29 CDK18 KIF18B EFS MRPS26 NSMF TBC1D14 CENPN ATP5F1A CDC45 SPRING1 MARCHF3 CELSR1 LIG1 NCAPG2 VAV2 SMURF1 ARPC1A MAN2B2 TXLNA CHMP3 NME1 COG8 SIX1 EED CLDND1 C11orf68 PTDSS2 PEX6 MYO18A RASA4B PARVB AKT2 KIF5A MCTP1 NIPSNAP1 FTSJ3 KMT2D GTPBP4 TMCC2 GTF3C1 MXD3 PSMD7 TMBIM1 RANGAP1 ENDOU PIM1 GMPR STAC2 MEST DNAH1 PSMC5 NOC4L IFI27L1 PBX3 SLC25A19 GATAD2A SYT1 FDXACB1 ACSL4 IQSEC1 ZNF331 IRF1 ADAMTSL4 CYB5D2 ABI2 SRRM5 GOLGA6D SH3PXD2A SPIRE2 RNF152 CTBP2 PRKAG2 ZSWIM1 B4GALNT4 SH2B3 TICRR CACTIN WNT5B RECQL4 NUGGC HES6 OSBPL3 TBKBP1 NSD2 GABARAPL2 KANK1 COASY LZTS2 LDLRAD2 SLC35E1 TAPBPL AEBP2 MTOR NHP2 CDS1 DNLZ FOXG1 BRPF1 PPM1F WDR47 FYTTD1 SMAD3 RRP1 HOXB5 SLC25A23 LACTB STK32C CEP112 APLN ELP6 NOD1 CDYL HMGXB3 APOBEC3C NAV1 C10orf95 BRSK1 INPP4A ZNF280C HES7 ANKRD54 TEAD4 SLC2A11 FCHO1 ANKRD23 B4GALNT1 CDC42BPG UNC93B1 PPM1H TOP1 MRPS28 CAMKK1 TM9SF1 ZNF367 NTAN1 AGFG1 PLEKHG2 MAFK REPS1 KPNA2 PGS1 GPATCH4 CHCHD1 RAB4A FUCA1 DAXX RBM27 SPATA21 SLC7A5 ITPKA SQSTM1 WASHC1 ACBD5 VPS51 CORO7 FZD3 HPRT1 IL17RC SLC35G6 MELTF TANGO6 H2BC26 C2orf69 ZNF71 PRPS1 AUTS2 NFKBIA FBXO31 EPB41L4B CLUH MAST3 SCGB3A2 PTK2B UGDH VIPR2 PGM1 EZR PDF CA12 PYGB CD81 PLIN3 RNF181 STX11 RPL18A OLFM2 PTGES ZFP36 PGD TSPAN4 STRA6 SNRNP40 STARD9 ITIH6 POLD2 PTPMT1 MCM7 MOCS1 CPZ UGT1A7 ACOX3 TRIM50 NID2 IMPDH1 TSPYL2 LYAR GCLM ATP9B WWC1 MAP3K14 EXOC8 TELO2 ZDHHC24 HELLS MYH14 ZDHHC14 NOTCH2 KIF7 DYNC1H1 H1-4 PELI3 RAVER2 ZNF639 FBXL6 HPS6 PACSIN3 MXRA8 TSR1 VPS37D CCP110 PGAM5 ZNF354B CDON C1orf122 RNASEH2C HNRNPA3 PRKDC TP53RK CYB561A3 SOCS7 ADM ZBTB22 DDRGK1 ERCC2 GPATCH2L F3 C6orf89 RADIL MAP3K3 CBL TOMM40 SLC25A39 UPF1 SUPT6H ATG4D TRIM9 KDM4B ABCC1 DDAH1 AQP11 SYT15 TNXB BCAT1 HSPH1 CSNK1E MCM3AP CYS1 NGF COL13A1 H2AZ2 CNOT2 TSPAN10 RALGPS1 PITX2 DOK1 VTI1A PPM1N ARID3B EZH2 NECAB3 LPIN1 TONSL GTPBP3 CYP4X1 TUBGCP2 TRIO ATAD3B BLTP3A DDX54 MXRA7 CAMK1 YTHDF3 TP53I13 CERS6 CHST11 TUBB SLC29A1 FSTL3 PSME3 JADE2 XRCC1 RGS14 BAG5 CHN1 TFRC SLC12A9 CEBPZOS TOP3B ASAH2B EML2 LYSMD2 DAGLB ARHGAP11A LRRC14 PLD2 SSBP4 RAB40C XK ATP5MC1 MAPKAPK3 BRD2 SPHK2 SPPL2B FOSB TUBB3 PCGF5 CDK20 CDCA3 OR2AT4 STIP1 DYNC2I1 CRCP QSOX1 GEMIN4 HIPK2 ALK MDGA1 BRF1 PLCXD1 CHERP TYMS ADAMTS2 LAMA1 HAX1 CBX2 NRGN SDSL UBQLN1 TTLL1 ZHX2 RPAP1 DHRS11 TSHZ1 RTCB EMP2 GFOD1 TUBGCP6 RPS20 PLCG1 CARD11 ABCF1 COL6A3 SP1 RTL10 SCD SPG21 CEP295NL TACC1 CCDC106 CASZ1 GAK B3GNT2 FH TBC1D22A BOC MUC4 MTCL2 SEPTIN8 SMAD7 SPRN KLF10 SLC15A3 TMEM87B TMEM266 IPO8 TBL3 SLC38A12 DIDO1 BCORL1 RBPMS2 RNGTT CCNE1 MRTO4 SUV39H1 TTC7B DAZAP1 IQGAP3 ABCA3 COG3 IDH3B PWP2 CSDC2 RNF150 NCS1 MEN1 HDAC4 ZSWIM8 SAMD1 PYGO1 NPTXR DNM2 PAK4 DPAGT1 TSPAN9 CBR3 CUL9 ADGRL1 RXRA CLPB NXPH4 DOHH HOXC13 HSPA1A GAPDH ZNF526 PHC3 POLR3E SNAPC3 NPAS2 TTLL12 RERE GAMT GALNT3 IGFN1 PYCR3 ZNF106 RHOD ACAP3 SH2B2 PPARD TTL NGEF SIN3A ZBTB3 GMIP DGAT1 TRPC3 HIF1A RAB5B CDK4 SIMC1 METTL26 IRF3 PTPRF FGFR3 MGLL SLC41A1 GSTO2 ZNF485 FBXO17 ENC1 SHPK CMTR1 HGH1 TNFRSF19 SNAP29 GCLC ABHD3 MGAT5B TMEM53 SLC24A1 DDX19B NOL7 SAC3D1 PA2G4 RUFY1 PGAM1 TRAPPC4 HMOX1 MTFP1 AARS2 GJA4 RNF123 ISOC1 ZMIZ2 SEPTIN6 E2F1 FAM107B ZFPM1 CHAF1A NAP1L4 PADI1 NAV2 DLK2 SNAP47 C1orf53 CARS1 PNKD TMEM263 ISG15 NTHL1 MAML1 KATNAL1 SLC45A3 FRY SLC25A30 PNMA2 TMED4 NOG TKFC RBFA PLK2 DIAPH1 GARRE1 C1orf116 PRRT2 COL7A1 PTP4A1 PTPRZ1 AGPAT2 IGF2BP2 ORC4 DPM3 TBR1 SAMD11 MAD1L1 ZXDA TMPRSS3 FCHSD2 CHD8 ACBD4 COQ8B THAP11 WFS1 ASPHD2 SLC9A7 EPN3 USP24 PAQR4 NFKB2 TBC1D1 LIF SHOX2 ID1 GLTPD2 EIF3A EXO1 SLC2A1 SIL1 GRSF1 SRRD ZCCHC14 RBPJ DNAJB11 SMC1A NIBAN2 ABCA7 DOK3 LDHA NUP188 RETREG1 THBS1 RALBP1 MTA2 GGA2 STAU1 TJP2 ATAD3A EHMT1 HUS1 LPAR1 USP36 CYP2C8 ACTR2 GRK3 ASB13 RNF130 ALKBH7 FBL AFAP1L2 ESS2 TMEM201 UAP1L1 EPS15L1 ASF1B ILF3 TKTL1 SLK TBC1D3B RNF44 PLEKHG4 LARP4B SCAF1 HTT PHLDA2 CHD7 ASB1 QTRT1 GAREM1 HSPA9 ITLN1 DNAJC11 GNB4 TEKTIP1 UBE2C RNF213 ZC3H3 TYSND1 PES1 ITK SZT2 RTEL1 IDH3A RNF11 ENO2 RHBDF2 NDUFA8 COA7 TMEM225B SRSF9 LRRC59 DHRSX DHDDS SQOR THOP1 OPHN1 SHROOM1 ZXDC GP1BA EIF4A1 EDC4 ZNF548 SLC3A2 GAS6 H1-2 NPM1 TGFBRAP1 CUL7 SPATA13 LSS HSP90AB1 ANKS1A PHF19 WSB2 MTCL1 TEAD2 PSMA6 MINDY1 SEPHS2 ADCK5 H3C2 PRKCD H2AC18 SELENON TRADD MMP17 POM121 TCFL5 NR2F2 MLLT10 DDB1 DMPK EPHB2 NBEAL2 GLIS2 YJU2B WWP1 BNIP5 IVD TIGD7 CDHR5 FLRT1 FOXE3 LZTR1 ACTR3B CNNM1 FLT3LG DTNB CNST UCHL5 CCDC180 AMIGO3 APPL1 FBXL12 EEIG1 GAL3ST3 XRCC3 RIMBP3 ZNF395 RFXANK H2AC11 AMOTL2 MCRIP1 CPAMD8 PPM1B BSCL2 PHPT1 MUC1 TLN1 RNF126 KIFC1 PDK1 PPP5C DOLPP1 DEAF1 RRM2 DSCC1 PPL ENTREP2 BRMS1 HIVEP3 MUSK AFAP1L1 PTP4A2 DUSP7 DBN1 ZDHHC21 TOR1AIP1 TRPM1 RAB12 PROC VPS33A ANKIB1 NADK AXIN2 PLEKHM1 DAGLA PTCD1 BYSL DNM1 GRAMD1A UBE2O RPTOR MAEA SMARCB1 WNT4 AVPI1 PRDM6 GAS7 RGS4 C21orf58 UBA52 WDR77 MRPL20 NOP56 TEAD1 PYGO2 TNK2 H2AC21 ZMIZ1 PI4K2B AGPAT3 RPS6KA1 SURF6 CSRNP2 GPD1 POLE3 RPL32 CELSR3 ZNF236 RAI14 TSSC4 BTG3 DTX2 HNRNPL HMBS PACSIN2 FADS2 SPART CLASP2 CLSPN ZKSCAN2 FGF11 RIN1 TTC7A PSMC3IP FHOD1 HAUS3 TAF6L NOC2L CORO2A POLR2L SUPT5H RBM19 ZNF543 TCP1 E2F3 SECISBP2 FAAP100 NME6 E4F1 PHF13 MED17 EFTUD2 PIP4K2C CNP LTBP2 CDCA5 MIDEAS NFATC2IP CYFIP1 POFUT1 MVD ARMCX4 ARHGEF10 TRIM11 CDAN1 ZC3H10 TBC1D2 SMG1 FEN1 PSRC1 TTF2 ALDH9A1 SLC12A4 SH2D4A FDFT1 ADGRG1 MRPS24 FBXO46 ABCC4 GRK6 KLHL17 TENM2 MTHFD1L STK25 CCDC137 C19orf25 ABCA4 PKMYT1 TMPRSS9 SMARCA2 GGPS1 CYP26A1 TXNRD1 NSFL1C CCNB1 ELOF1 KLHL2 ACADM PLOD2 PRR14 DYNLRB1 WRNIP1 DTYMK TRAP1 TBC1D9 SNAP91 CCDC149 JDP2 HK2 HDGFL3 DHRS13 SPC24 PSD3 PKN3 CBR1 TUBB2A RAD51 PLEKHG3 NOPCHAP1 COPS7B ATP5MF UBQLN4 FAT2 ARHGAP4 NDRG1 THBS2 CPSF1 KATNIP SPTBN2 SH3BGR FOXC1 ZNF746 ZNF862 SRXN1 PNPLA6 PLCD4 GDE1 ARHGEF16 TAB2 CCHCR1 RPUSD2 PPFIA4 HSPG2 FST TROAP SEMA4B ELOC RPS5 IFI35 CEMP1 MOXD1 SORT1 CSPP1 DAZAP2 ELF4 FANCA ROBO4 SOX13 CPA2 FBXL18 PANK3 BEAN1 NRG2 ANP32E NOTCH1 PGR MYO7B TNFAIP1 FBLN7 PIGS EHBP1 MAFG SULF1 CAMK2N2 BPHL ETS1 RUNDC1 TET2 HPCAL1 PLPPR3 EOGT GREM2 TTC38 AHNAK DHODH SGTB U2AF2 APPL2 RPS6KA2 GRAMD2B RABL2B G0S2 ATF3 TNIK TM9SF4 ROR1 RHBDF1 COL9A3 ZWINT STX12 GUSB DGKH AFG3L2 NF2 KXD1 RAB32 ADGRE5 PHB1 DNAAF5 LYPLA2 TP53TG3C ALDH3B1 BAHCC1 ZNF800 PPP1R13B ICAM1 KIF3A DLL1 PKP3 DOK4 SCO2 PADI2 NUDT1 SLC33A1 FADS3 HIRIP3 SLC2A8 FARSA ANP32B TMEM131L CPSF4 ASAP1 CCND1 ARHGAP23 NAP1L1 ESPL1 SMCO4 B4GAT1 TCHP THRAP3 ZNF628 SBNO1 NPLOC4 ZNG1A OLFML2A TEDC1 SLC22A23 ZNF444 NUCLEOLIN NUTM2A H2AX P3H3 TPR NDST2 TAP2 ATP6V0E2 PUDP SARDH RCC1 ACAD9 SAPCD2 RPUSD4 MAPK11 ATG16L2 SEH1L PKM AVPR1A RBM47 QSOX2 SEMA3C PAPSS2 PLXNA2 CYFIP2 WWC3 PFKP IWS1 ARSF EFHD2 PDK2 FRAS1 SNRNP200 APBB1 CCT7 PPARGC1B ZNF585A KIF2C ANKRD16 VCL RABGEF1 MAN2B1 WNT3 RAB35 EPB41L1 EDN2 SMC5 DSP SOWAHD OAS3 RIMKLA TASOR CTDSPL KIR3DL3 DPF1 GTSE1 TBC1D24 LBR TCHH SPATA33 HELZ2 GLI2 CERS1 PCED1A MIS18A SLC22A17 POLA2 ATP2B1 B3GALT5 SKP1 HDHD2 ZNF23 FAM20C RDH11 IQSEC2 NUBP2 DCAF11 CENPM PAIP1 FOXRED1 NBPF11 STARD4 ZFYVE28 TCF20 SCNN1A RWDD4 ZNFX1 TEP1 ULK1 NFXL1 NOP14 STXBP1 CEP290 EID3 AP2S1 NFIA CUEDC1 STK32B SV2A YBX1 SET SST POLD1 SSX2 NKX2-4 RAP1GAP2 ARID3A MYO1B SMG7 SERTAD2 DOT1L PKDCC CKAP2 CAPZB DECR2 RPS9 SORBS2 SPRYD7 SLC12A8 CCDC85B TUBB2B POLR1A ENOX2 ADCY7 KDM2B CMTM4 PELP1 MAPKAP1 TEX14 CRTC3 VCY BTBD1 DEK ZMYND19 ATP11A RNF135 SORBS3 CCDC85C ZNF133 SBF1 PLEKHH1 CSTPP1 ZNF319 AP2B1 MYLK ACTN4 FNTA RAB17 PFKFB4 DRC10 SERPINE1 POGLUT3 TMEM130 CPA4 BMP4 ARHGEF2 ALDH4A1 BIN1 EMD MTMR3 SCARB1 PLEKHG5 CCDC22 ST3GAL2 NMNAT1 PTGFRN TAOK2 EIF3D SNIP1 PRR7 MKNK2 CRAMP1 ARHGAP10 HRAS ARHGAP22 TEDC2 RASSF7 SIX4 UNC119B ABHD5 PROM2 RPL8 HSPA1B H6PD COL6A2 SEMA3F GCAT TRMT2A IFNGR2 NT5DC2 PDLIM2 NIPAL3 MRPS12 BUB1B INCENP CHAF1B CNPY4 PLEK2 C1orf21 LURAP1 BANP KHDRBS1 SNUPN MOV10 RUSC1 PPIF C1orf226 ADGRA2 PLCB1 ANKRD1 YY1 TRUB2 KIF21A POLR3A CDCA2 MEGF6 CNRIP1 RNFT2 CEBPZ CDH4 TNPO2 RNPEP CYTH1 MPRIP MUS81 TMEM109 OPLAH RILP NECTIN4 INTS5 GPR153 KCNK15 PLEKHA3 NABP1 SARAF AMER1 MUL1 CAVIN2 RIMBP3C PPP1R12C NAT10 ZNF335 CAPN15 PIAS3 PPRC1 ADAM10 CCNYL1 SKIC2 SHROOM3 MAGED4 PIP5KL1 ANGPT4 SETD3 SCN1B DGKB NQO2 MECP2 UCK2 DNMT1 VKORC1L1 MAPRE3 GLYR1 VTN RTF2 NFRKB FCF1 SP5 TFG INPPL1 TUBB4B TACC2 RIOX1 STK26 SEMA5A TAF15 BNIP3 CALCB SETD1A PPM1M PLEC ACTL6A ZNF142 LANCL3 FBXO22 TRIM65 COL18A1 C9orf40 ANKRD33B GPRASP1 ANLN CENPA AMOT IQCE FAM53C TBC1D12 AR SLC9A1 ZFYVE9 ZNF587 SYNJ2 VARS1 NDUFB7 CRKL ESYT2 SORD LRRC14B SEPTIN9 PRSS23 AHCYL1 KIF21B CCDC92 PSMD11 GPC1 ZBTB7A NUDT16 SNAPC4 BICDL1 ALDOA RASEF PPP2R3B TRIOBP RRS1 CLDN11 AGAP3 DHRS4L2 FGF18 STAT5B CCDC134 TARBP1 PFAS CRACR2B ILKAP NOTCH3 MTRFR CGNL1 GMNC AHNAK2 BHLHE41 SLC4A8 SLC19A2 IBA57 CHTOP SRM CDC6 LSM14A AFG2B RAB3IL1 RER1 KCNIP2 TLN2 RREB1 MAST2 HDAC11 RNASEH2A RAD21 TEAD3 EIF4H P2RX5 RP1L1 IGSF3 SRCAP WDR4 SPATS2 KRT18 BCL2L12 ANKMY1 TFDP1 INO80 FBXO24 MKI67 ARHGEF17 PARVA NXN DNALI1 BLVRA SNN POLE4 SMG6 ANKRD40 MYH11 FAM13C KDELR2 MCM10 KLF6 CPOX CEMIP CAPG ATP6V0A4 MNMIP1 ADPRS SUDS3 KREMEN1 TMEM223 PYGL RNF19B ZNF410 COL16A1 LRRC8E SH3GL1 ZNF706 PHRF1 WDR5 COL11A2 YEATS2 MOB3B GPR161 SSC5D WDR46 TXNRD2 PTPRG TP53BP1 KIAA0930 GCN1 UBE2F JAKMIP3 SPINK5 CELSR2 NID1 ANKRD11 BID VSIG8 SCRIB GPD1L ZDHHC2 AKAP1 IFTAP GATA2 NEK6 SS18 NARF SLC43A1 KRT81 IGHMBP2 GFER RHEB FAM120A ATG9A GATC MYBPH CCT6A VWF ANKRD6 HACD3 RRP12 ARL8A GRK2 SLX4 CCDC142 PTTG1IP FAM168A TACC3 POP7 GRB2 SMAP2 DHX32 SLC27A1 SH3BP2 MEF2D VPS13A MS4A13 GBX2 FBXO30 SLC68A1 TMEM11 UNK DCAF15 POLR3K PLEKHS1 JCAD ECI1 DNAJC14 PRPF31 TRIM28 KRT15 TBC1D16 MYO1C GPT2 ZNF672 IFI30 IL17RD EIF4EBP2 MUC16 DGKQ ZNRF3 KPRP SLC25A22 ASB6 CBARP H2AC25 SMARCC2 MIEF1 SLC4A5 SNTA1 TRRAP SLC25A29 TULP4 USP14 HGS CLEC11A NPIPB4 NFE2L3 BICRA C2orf81 MEGF8 ARF1 TGOLN2 XDH SMARCA4 SIVA1 DDX11 AVPR1B
Column: 18_2025_5709_MOESM1_ESM.xlsx-Supplement_Table_S2-Unnamed_5

Paper: PMC12095738
